Gene lists read by software from the paper's tables and supplementary files (Rummagene). Names were converted to human gene symbols, whatever the organism studied; row order is not kept.

Genes (16): SETD2, RB1, RIT1, ROS1, TP53, SMARCA4, ARID1A, PTEN, KRAS, NOTCH1, RET, STK11, HRAS, RBM10, EGFR, MGA
Column: oncotarget-08-11114.nxml--Gene
Caption: mutated in lung cancer reported in the Cancer Genome Atlas (TCGA) studies (Supplementary Table S**3**)  SNVs detected in tumor and CRC cultured tumor specimens by exome sequencingHRASARID1AMGANOTCH1RIT1ROS1TP53PTENRB1RETEGFRSMARCA4KRASSTK11SETD2RBM10

Paper: PMC5355251
